Paper: PMC4515125 (part 4 of 5)
Source: Rummagene, which extracts columns of genes from supplementary tables. Genes are given as human symbols even where the study used another organism, and not in the table's order.

Column: embr0016-0863-sd10.xlsx-ST9B-Unnamed_11
Caption: seven groups based on the co-localized H3K27ac signals using K-means clustering (Fig3A; Supplementary Table **S9A**)
Genes (2416): PPIB, TEF, MDH2, GRB7, SLC12A9, SAPCD2, STARD13, RAB3GAP1, TXN, PLK3, TNFSF10, SON, NMT1, PTP4A1, BHLHE41, TGFBI, CTR9, NFKB1, CXADR, ELOC, RMP64, MSRB1, YWHAZ, KBTBD7, CLBA1, MFGE8, PMVK, FDFT1, LIPG, SAT1, KLLN, TRPM1, VIPR1, C3orf18, RAB18, TMEM50A, VPS37B, GTPBP1, DCAKD, KDSR, MAD2L1BP, EIF2S2, PPIF, ADAMTSL4, CKAP2, PHYKPL, SMPDL3A, YY1AP1, FOXD1, MBD2, GIPR, OSER1, PTP4A2, TNKS2, SNX11, CNOT2, MYORG, TMEM242, YAP1, BOD1, TIMM17B, CCT3, UFM1, MYCL, SLC39A6, TARS1, UGP2, MTCH1, ZDHHC1, DSE, TNFRSF10D, TFAM, C1orf52, CDC42EP1, CPEB2, CCDC88B, APEX2, CCNG2, ZNF326, NDEL1, KCNK1, RMI2, TPM1, APOLD1, JUN, SIRPB2, SOX9, SINHCAF, C6orf132, PDLIM5, ETV3, FANCE, CSTA, SERPINF1, FLG, XKRX, HSPA9, PHLDA1, ZNF672, TOPORS, TLCD3A, GNAI2, CD55, PGLYRP4, RPS15A, VIM, MFN2, SUMO2, B3GNT8, KCNK7, USP36, ACSF2, AHCYL1, AGA, BAX, FBXO27, ARPC2, DMAC2L, EAF1, RELT, LIMA1, HMGB1, SERINC3, SERPINE1, ZFP36L1, PMAIP1, SCAMP4, CLDN1, ATOX1, ZNF292, SMIM19, PHGDH, H2AC6, UBE2I, GYS1, MOB3B, PSG1, YY1, CTDSP2, CSTF3, SSH3, MST1R, PEF1, SUB1, SCOC, LY6K, AGRN, PLEKHG3, FAM50B, BICD2, TUBG1, ITPRIP, ADISSP, MAP10, CTNNBIP1, EPHA4, METRNL, IFT27, ITGB1, TMEM250, PDP2, PHACTR4, SOX7, LYPD3, DHRS4L2, FABP5, WNT10A, PPP2R2A, FAM193B, CAPG, MESP2, FLNB, FOSL2, MYL5, ARF1, PTCH2, ARSI, CLU, VSIG8, PROCR, TJP2, MRPS15, LYPLA2, ALAS1, GNA15, ALOX12B, SMG5, PDCL3, GSPT1, SRSF3, DUSP2, SIAH2, NOTCH2, FOSL1, OCIAD2, ZNFX1, TMEM167B, LCE3E, PSMG1, LMTK2, IGSF9, NHERF1, FDPS, DIP2B, EEF1G, MYNN, DCBLD2, TNNI2, MACF1, FJX1, CCNB1, TECR, PNN, ANXA8, RPS24, IFIT3, EIF3CL, ALOX15B, DEF6, EPHB6, TWF1, TINAGL1, STAT1, KRTDAP, VGLL4, HPS1, ATP5F1B, EZR, KMT5A, PRSS23, C8orf48, WDR54, IRF2BP1, IL17RE, LRAT, TM7SF2, MOB3C, DHX15, COMMD3-BMI1, CCNI, BBC3, SCNN1A, POLR3D, ABCF1, PLIN2, UBQLN2, DGCR2, TRIB1, KLHL21, KRT5, SMAD7, TINCR, RPL22L1, ARF3, SHC1, RECQL4, GRN, HNRNPA3, TPP1, ARL4D, PELO, CTBP1, KRT31, NFE2L2, CLCA2, IL20, RCAN1, NFKBIA, RHBDF2, RNF19B, PSAP, UGT1A6, ATF3, NT5C2, RDH13, REM2, NRBF2, ZNF598, PIGA, CEACAM19, POMGNT1, IER3, SERPINB13, AOPEP, FRMD8, EIF4A2, MBD3, AHNAK, SPTBN5, KLF10, EFNA3, LIMK2, DRAP1, EIF3M, RPL23A, INAVA, MID1IP1, HDAC9, NRSN2, LPCAT2, SAFB, EXOSC4, UQCC5, IFI16, CAPZA1, CCNK, BCAM, ITGA6, DEDD2, ETAA1, KANSL1, SMG9, GPATCH4, IFRD1, CXCL14, PRKD2, SLC48A1, GGCX, KDM5C, SH3PXD2A, C2orf42, TMEM254, HTATIP2, TOMM20, AP2S1, RBMXL1, RUFY1, PLK2, CCND2, NAB2, STEAP4, RAB14, CGGBP1, EIF2S1, PAK6, SLC60A2, SLC2A6, HLA-G, SDC1, ATP6V1D, ID2, MAPK1IP1L, ZC3H12A, JMJD7-PLA2G4B, AMPD3, ARL8B, IL11, CAPN12, P2RY1, LAMC2, TRIP6, ADAR, NAGK, OAT, NOCT, CCDC51, LMO4, TSKU, EHF, BLCAP, ATP6V0E1, DNAJA4, LAPTM4A, FLG2, MGAT1, CTF1, TEX14, SNAI2, DAPP1, ACTN1, ERAP1, DIS3, YIF1B, EIF2AK2, ATP6V0D1, ZBTB17, WASL, CTNNB1, JMJD7, C2CD4D, ACAP3, CEP20, EHD2, CAV1, ARPP19, FST, SEMA4B, TUBB6, DRAM2, LTBP3, EFNB2, EMP1, NFYC, TMOD4, SRSF4, GPRIN2, GAS2L1, TSC22D1, JAG1, TBCB, TBC1D22B, HAS1, ELP6, HMOX2, STK17A, PPID, PEX6, IL20RB, DUSP18, MANBAL, ATP1A1, ARL2, TNFAIP3, PRXL2A, NKPD1, GLIS2, ARL6IP5, BRD2, HINFP, CDC42SE1, SPTB, GLI4, GPX1, LRIG3, RTL8B, CDC42, HRAS, MRPL55, ANXA2, PLAGL2, WDR81, COQ4, CASP1, GJB5, TNFRSF12A, HOMEZ, BLOC1S2, IER5, KRI1, SPTSSB, SNCG, HSPH1, PEX39, ATG4D, NUCKS1, MDM2, ZNF324, ADAM9, ZNF517, CAPNS1, EPGN, RASSF10, TOLLIP, LTC4S, SERPINH1, GSTT2B, RALGDS, SEMA3C, TOMM22, MED29, FADS1, KLK9, MAX, KLK11, GPC1, VMA22, BTN2A1, LNX1, SBSN, KREMEN2, PTBP3, STAT6, GATAD1, FPGS, FXYD5, AK3, ARPC5L, MYOF, CCDC12, MCFD2, GAS1, ZBTB43, TMEM17, ZFP41, PDXK, RPS19, TMEM154, AREG, MAP4, RUSC2, CROT, RAN, DHRS7, PAFAH1B1, FIS1, CSRNP1, STK24, HSD17B10, CCDC137, TM7SF3, LIPT2, EID2, TXLNA, CTBS, NKX1-2, TMEM217, DCAF8, CARD10, CRYBG2, SMURF2, ASB6, BTG1, ADIPOR1, RPLP1, HCAR2, PNRC1, MAFK, RHOD, FHIP2B, PFKFB3, SLC31A2, SLC1A5, OGG1, GPSM2, EDN1, GJC1, ABHD14A-ACY1, NUCLEOLIN, WHAMM, HGH1, SPRTN, ELL, SPEN, PCK2, ZNF580, F2RL1, SP100, KLK5, CSRP2, PTPA, CRB3, NOTCH3, IL38, RIOK3, F3, TTLL12, LIPM, ARL5B, TACSTD2, NLRP10, FOLR3, PLXNB2, SEC61A1, FZD7, SLC10A6, MINK1, ETFRF1, DHX9, NOSIP, RNASE7, SLAIN2, PRDM1, DDR1, BTG3, RPL37A, TRMT61B, USH1G, TMEM41A, ANP32B, DDX59, ASAH1, CIC, C2CD4A, TENT5A, CIDEB, RNF144B, FNTA, TNFRSF1A, WBP2, DDX47, CEBPA, AFMID, TRMU, CDC42EP4, SPRING1, EPS8L2, MRM3, ALYREF, MTA2, SRA1, PSG4, PGAM5, ALDOA, DUSP5, SLCO4A1, HBP1, CDCA5, MBD1, CDC25B, PVR, CSPG4, TXNRD1, RORA, PI4KB, ITPKC, DAAM1, PSG7, SLC7A5, MAD2L1, RAB7A, NUMA1, SPINK5, TERF2IP, COX7A2L, SOX10, HOXC5, TRIM38, C1orf116, RAD23B, EPAS1, LAMTOR1, TNS4, FLII, MED15, PFDN2, H4C14, PSD4, MYLK, XRCC3, BNIP3L, ADAD2, PEX2, TLE5, C11orf91, DUSP11, UBE2J2, ICE2, FBLIM1, CNST, KDELR3, CTPS1, PSORS1C1, SERPINB7, DEGS1, PLEK2, NFX1, WBP1L, CYP27B1, IMPA2, TRA2A, PLEC, IGFL3, CCDC9B, PLEKHH3, IRX3, NECTIN4, SOCS6, NRARP, ZNF629, SKIL, PLEKHF2, PRRG4, CALD1, CPEB4, KRT17, TBX1, DENND2D, SMCP, GSTT2, HES4, FXYD3, VANGL2, PLXNB1, TRAPPC6A, FAM162A, RMND5B, IRAK2, MAP3K13, AJUBA, MRPL33, MPDU1, RABGEF1, ZDHHC18, ILF3, INSIG1, GATA3, WEE1, CLP1, KLC1, DNAJB1, FAAP20, FGFBP1, SYT8, RAB10, B3GAT3, CRABP2, SRSF8, PEDS1-UBE2V1, NUBP2, PALLD, FGFR3, CYTH1, MLF2, ARGLU1, STAT2, NPR2, DLX2, ATP6V0C, DNAJC7, GAS6, WFDC5, DMTF1, MMP28, CCDC59, MGME1, GRHL3, DHCR24, ABHD5, ZNF431, ZBTB7A, ANXA1, COPS7A, SDR9C7, RPL7, MFSD11, TXN2, CES2, NDUFV2, KBTBD6, GRHL1, MCUR1, TMC4, GTF2F2, MBD6, UQCRHL, TLE3, VAV3, KRT75, PTPRF, CHD2, SMAD5, NINJ1, KIAA0040, SLC3A2, FLNA, AHDC1, TMEM109, EPG5, NAA50, UBALD2, RNF187, RAB24, PIGM, UTP11, EIF4E, RBM7, GATC, DMKN, PRSS8, CNN2, ZCCHC8, PUM1, UBE2G1, SBNO2, EPHB3, IBA57, TMEM184A, SERTAD2, KLF16, CCNG1, TRIM11, YTHDF2, DGUOK, MAFB, ZNF395, SCN2B, NBEAL2, LEPROT, TJAP1, CLIP4, SDF4, GAST, GABRE, CASP14, COPS8, RSAD1, SH3RF2, HERC4, KIF22, TSC1, PTPN6, EIF2B5, SLC39A10, TRIM22, FAM110A, TMEM40, CSNK1E, TFIP11, ASPG, TOM1, CCDC163, SLC5A10, TPBG, RASL11B, NFIL3, ARHGEF28, PSMB9, ABCC10, PPP4C, GGPS1, PYGB, PLS3, ARHGEF19, HNRNPUL1, IER5L, CARD18, LYSMD4, LCE1B, PKM, SLC25A3, ASCL2, KRT23, ZNF622, COPZ2, NDRG1, SERINC2, MAFF, AQP3, ZNF790, NR4A3, DCTN5, SERPINE2, NPC2, SURF4, PRNP, CHMP2B, HACL2, CFAP20, GOLGA4, EDEM1, RDH10, SGK1, CBLN3, TFRC, ARSA, DPP9, VAMP2, TTC22, ETF1, SESN1, RNF135, LITAF, ENDOD1, MRPL57, ZNF710, CNOT3, BBLN, RDH14, EPM2AIP1, PARD6B, MATN1, NDST1, LAMTOR4, CYB5D1, ACTR1A, FAM25A, ZFP36L2, SMNDC1, DDB2, SMAGP, ITGB8, MYH9, BEX3, YWHAG, ULK1, S100A10, SLC26A9, S1PR5, PKP1, PMF1, PYCR2, AKIRIN1, CKB, SFPQ, KLK8, SOD2, LAD1, FOXQ1, ARF6, ZNF425, EIF2B2, ERCC1, DYNLT4, TTC39C, FBXL19, KRT8, HNRNPF, PPIA, S100A6, ENSA, GJB2, SCN4B, BTF3, PPP1CB, YRDC, FKBP9, NPRL2, STIP1, GAMT, FITM2, ETNK1, EIF3D, HOMER3, CYREN, CBR4, MAP3K8, CIMIP2B, TALDO1, PLXNA1, TRIM16, BNIP2, NHSL3, PRRG2, MED9, BNC1, PAWR, LTBP4, TMEM11, BPGM, ISG15, KRT80, RPL3, IGF2BP2, LSM14A, RTL8C, KDF1, CT83, XTBD1, PTPRE, ADAMTS1, SPRR1A, PILRB, E4F1, IRX4, CHRNB1, PLCD3, MAPKAPK3, PPP1R14C, ZCCHC10, ANKRD37, SAP30BP, HAUS4, SLC1A3, PDLIM4, PPTC7, BTG2, GAL3ST4, MOAP1, CALML5, ANAPC15, AKAP8, SF3B1, CTSC, FRMD6, JUNB, PXDC1, ARMC7, ESRRA, ZNF703, PDGFA, LSM2, ANKRD11, S100A8, UBXN6, PXN, RPP14, SYPL1, CELSR2, RXRA, ADNP2, CCDC90B, MTERF1, UPP1, IRAG1, BMP4, MARCKS, HLA-DOB, CD9, SF3B3, OVOL1, KIAA1586, CCDC97, CYSRT1, DBNL, MAP3K20, ILRUN, DEPDC7, ALDH3A1, SHF, UCKL1, DDIT4, RNF217, WDR82, NPTN, UMPS, RHOB, GSG1, PLEKHG6, NPC1, PUF60, ACHE, PSG6, ESRP1, RCC2, CDKN1B, SLC39A13, SLC20A1, CD164L2, MYO1E, MXD1, SRF, PRDX5, AARS2, ZSCAN25, MYD88, ERRFI1, RUNX1, EMILIN1, POF1B, RNH1, OSTM1, TMEM185B, SPRR1B, SLC61A1, ATP2A2, POLR2J3, TSPAN14, ZNF621, FAM89A, RAP2C, PSG11, MAGEF1, CATSPERG, MICALL2, NFE2L1, DTX2, MET, MAF, TEN1, MAGIX, ENO1, NUAK2, PPP1R10, AZIN1, YIPF5, BAK1, CLTB, CAPN1, AHNAK2, CYTH2, RTL8A, RPL35, TMEM134, MDFIC, RNF126, MRPL4, ZSCAN22, TM4SF1, IP6K2, NIBAN2, STX1B, EIF5, PRODH, STK11, EPHA2, SLC12A4, SLC35F5, CNOT12, PHLDB3, HES1, KANSL2, CRKL, TMEM63B, EFNB1, SSH1, IFI6, ANKRD13A, SLC9A1, MYC, UBAP1, NAGLU, DKK1, IMPDH1, IRS2, YPEL5, TENT5B, CHRAC1, IRF6, CYBRD1, A2ML1, TMEM79, SRSF1, FBXO4, YKT6, AVPI1, FAM131A, RPS7, C6orf62, GFOD1, GPX4, MDH1, NRG1, RCCD1, CDCP1, ISCU, ZNF460, EGFR, MARVELD1, EFS, SIK1, SETMAR, FGD2, TRMT112, IGF2R, C11orf24, EIF4A3, EPN3, SDC4, SELENOW, MTFR1L, PIK3R2, DIDO1, FOXN1, BRMS1, APTX, GSX2, PLEKHG5, HAS3, BTBD19, WAC, SETD5, YTHDF3, SEMA3F, NEDD8-MDP1, PTTG1, COX7C, KRT16, ARHGEF37, VWA5A, FOSB, HBEGF, CAST, AGTRAP, AMIGO2, DHX30, HINT3, THBS2, RB1CC1, SIKE1, CCL20, CD44, PDCD6IP, MYO5B, ID4, ZNF789, GTF3A, SERBP1, CHIC2, NME1-NME2, SACK1B, NGDN, CKAP4, PEX10, CDK6, RETREG3, XDH, ATP6V1G1, GATD3, RRAGC, PITRM1, SIRT2, TMEM45A, PTMA, LSP1, MAPK6, MGAT2, ZNF668, SOX15, CSE1L, PDPN, CDH3, NR4A2, KRT14, ZNF282, SNX5, ATP5MC1, HSPA4L, ITPRID2, TSLP, SMIM15, GADD45G, KRTAP19-1, FMC1-LUC7L2, TIGD2, BCL10, SMUG1, RAD51C, COX15, PGRMC2, KANK1, PGAP4, PSMA2, MRPS6, G6PC3, PTK6, SLC30A1, TMEM106C, RIPK2, BCL2L11, URM1, ENTPD7, HAPSTR1, P4HTM, SACK1C, VMP1, ESYT3, DUSP7, DUSP10, HSD17B8, RHBDD2, ZBED11, IMP3, PNPO, CBLC, ARL4C, SMAD3, GLTP, ZNF219, STOML1, DSG1, GCSAM, DDRGK1, TUSC1, PRRC2A, DGCR6L, MORC3, FEM1B, ENDOV, BACH1, CPA4, WNK1, FNIP1, INO80C, DCUN1D3, ACBD4, POU2F3, MCL1, ZNF213, TMSB4X, TRIM31, SYTL1, PDLIM2, EIF2B1, CHAC1, PSCA, NECTIN1, RNF141, PIP5K1A, GPNMB, EEIG1, FICD, LCE1E, TAS1R3, BRD4, SFN, TFAP2C, TSLIG3C, MYO18A, SACK1F, PCBP1, IRF2BP2, ZBTB5, C5orf46, NSFL1C, CRIPT, CRIP2, RPS21, MYCT1, NDUFC1, RPS8, UBXN4, RNF222, MFSD2A, C19orf67, IL1A, DNAJA2, C11orf58, CEBPG, H1-4, ZNF296, KITLG, SH3GL1, WSB1, CXCL2, ZNF436, TMBIM4, ESYT1, AGAP3, POLR1D, IRS1, ID1, USP1, FOXD2, ZNF91, DDX28, MAB21L4, ZC3H4, PALMD, ZNF846, FAT1, INTS6, CFLAR, DNAJB5, ZNF79, FTH1, PRDX3, ZBTB21, NABP1, HSPB3, TGFB2, BRME1, CLTC, CLASP1, DCPS, PLA2G4F, ARMC5, ELK4, PDLIM7, ABCB6, SPARC, AKAP8L, SUN1, CWH43, MRPL27, SMTN, PPP1R18, PTBP1, VPS4B, CC2D1B, ZFTRAF1, NUPR1, SLC30A5, PSG2, FAABTP, PBDC1, RARG, CASZ1, RNF167, NAA38, YTHDC1, GCLC, PTPN14, CPSF4, POFUT1, WNT10B, PPL, ITGA2, HES2, SLC25A5, OAS2, MUS81, SLC67A1, TIFA, PKP3, CDH1, ZNF841, WDR1, ZC3HAV1, SERPINB1, SEC23B, NAPA, WIPI2, TMSB10, NR3C1, LTBP2, PPRC1, ZFAND5, WDR43, TEX10, CDKN1A, OCLN, CRIM1, TPRN, ESS2, AHR, FOXO3, TFAP2A, PRSS3, ZNF655, ZNF451, NDUFAF8, ACTB, NFKBIZ, BRI3, SLC16A1, SLC25A45, TKT, MICAL2, H2BC12, MOCS2, MTRFR, IQGAP1, AP2M1, DENND2C, BLVRB, NET1, NLRP1, ARAP2, BPIFC, ZNF205, TCP11L2, IL22RA1, COPB1, MRPS30, RABGGTA, HNRNPC, ATOH7, SLC2A1, FBXW2, ZNHIT3, ARID5B, HDAC3, H2AC4, FAM89B, UNK, HR, ID3, SLC27A3, LAMA3, APCDD1, UGCG, PA2G4, UBXN11, DNAJB6, FAM177A1, ARTN, KIFC3, PTGFRN, ZNF385A, LRRC8A, PLCB3, HECTD1, NR1H3, DKK3, NTF4, IARS1, POLE4, FKBP5, MALL, PGAP2, MRTFA, GNPDA1, LGALS7B, DDX3X, VPS52, ARHGAP23, HOXC4, STARD7, TBC1D14, BRWD1, FERMT1, KLF6, TMEM86A, CBX4, CCN2, SPTBN2, BCL6, MYLIP, TRAF3IP2, SPAG9, PLEKHF1, PANK2, TRAPPC3, PLCXD1, FEM1A, PABPC1, ATG13, TMEM14C, PPARD, TNFAIP1, ARHGAP1, ASXL1, C9orf72, TADA3, PDGFB, HSPB1, C4orf36, STK40, GADD45B, EIF3L, COX20, ETV4, RGS14, UBE2R2, MED27, SRSF11, DYRK2, HMGCR, PDLIM1, TSEN34, PTPN23, GIPC1, HK1, VAPA, EML2, CIMAP1C, KIF5B, F11R, S100A16, SEC22C, GADD45A, HSPA4, LRATD1, TYSND1, GSDMC, C1QTNF6, ZNF57, JUP, TUT7, ABI1, PGF, MT2A, LDLR, DEDD, KRT19, PHF13, CCT4, ARAP1, GTF3C6, USP2, GNB1L, MRPL45, PNKD, SNX33, ALDH16A1, HSPA1B, HNRNPM, DBP, PSMC4, RAET1L, CDC42EP3, PSG8, PSG5, SMURF1, ARHGAP5, FAM53C, KDM2A, IL16, SELENOI, OTUD1, FEM1C, C3orf52, AKR1C2, DAZAP1, CALML3, OGDH, TSPAN4, TPM4, PTGES3, HEMK2, DLX3, ELL2, STMN1, TP63, SYT15, STMP1, ARHGEF35, TMEM107, ABLIM1, TRIM26, GJB6, EED, ITGB4, MED18, LRRFIP2, ARRDC4, MESP1, KMT2E, RAB3D, BAG1, USP22, PPP1R9B, EXPH5, TJP1, MED22, ARHGEF5, RGMB, RASGEF1B, CPNE1, COMMD4, TWF2, ZNF706, CYB5R1, ARRDC2, PRMT6, FOXE1, SH3BP5L, VEGFA, TGIF1, CPLANE2, CMTM3, CLEC11A, TMEM45B, TNK2, ERBB3, RBM34, SIRPA, TOP6BL, KCTD11, CRYBA1, TBC1D10A, ALS2CL, PISD, CA12, SH3BP1, PIK3C2B, XPNPEP3, NOS1AP, MICA, DUSP6, LRATD2, AKIRIN2, POMT2, SLC47A2, TOP1, PWWP2B, MBP, LRP11, TIPARP, XPA, LY6D, AIMP2, TMEM54, GPR153, FBXW7, ZXDA, TAGLN2, TNFSF9, ADRB2, LGALS8, DTX3L, KCNG1, POLH, RAC1, CEP68, GMPR2, EN1, ADGRG1, DSP, UBE2D3, TBC1D2, TRAF4, C6orf141, PPP4R3A, PPP2R1A, IGFL2, AKR1C1, HIGD1A, RNASEH1, ZNF524, NIPAL4, CDC50A, BBS10, C7orf25, PCNP, TP53AIP1, TCEAL8, PLEKHM1, PNLIPRP3, PHYHIP, METTL5, YPEL4, SERPINB3, BCL2L2-PABPN1, CKMT1A, SRD5A1, NHLRC1, PIM1, IPPK, H4C15, TRIM8, SYF2, ZBTB48, DUSP4, TP53INP1, MARK2, EIF4H, EIF3F, C10orf67, BHLHE40, RAPGEFL1, S100P, CRLF3, RGS3, ADGRF3, SLC20A2, DIPK2A, TRIM25, B4GALT1, EREG, CORO1C, AURKB, SERPINB5, MATR3, COL7A1, TSC22D3, EPPK1, KCNJ5, CNP, MICALL1, NDUFB9, PLEKHM2, CLN8, PLA2G3, S100A11, FLRT2, ZWINT, LZTS2, PYCARD, SRP68, EHD1, GM2A, UNC45A, PLA2G6, CAMSAP2, MAEA, STARD4, KRT77, SGMS2, ZNF410, LTBR, YAF2, TUBA4B, FAT2, ENC1, C18orf21, CCSAP, TIMCC, NDFIP2, ESRP2, ITGA3, GSS, INHBA, CCND1, ZNF768, SRP9, RNF19A, NARF, TMED9, TRABD, MYO19, MIMS2, RPS27L, RPL39, BDH1, LSM5, BAG3, ADIRF, PPP1CA, LURAP1L, GET3, SOCS3, DNAJB2, CHMP1A, ZBTB7B, RBP1, ATG16L2, SOD1, KRT1, EIF4EBP2, GTF2A1, BSG, UCHL3, ARHGAP27, CEBPB, ANGPTL4, VDAC2, NUDT22, PCNX4, OPA3, ZNF212, TSC22D2, FHOD1, OSMR, CAVIN1, TMEM80, CCL27, NHLH2, LGALSL, HSP90AB1, SEC14L2, RNF185, CXCL8, TCP11L1, GPX3, PHLDB1, TRMT61A, ARRDC1, PCF11, SBF1, CCNH, DNASE1L1, LGALS3, NR1D2, B4GALNT4, NCAPH2, RPS17, HES5, GLTPD2, KAT2A, TMEM95, TRIM29, UBA1, IDH3A, NAMPT, ERLIN2, NYNRIN, MIER1, TSTD1, KLF4, DDA1, SLC19A2, KRT15, LYSMD3, ADORA2B, EGLN3, METTL17, MSANTD3, PHC2, IGFBP3, KCTD15, MRPL14, RIN2, EMP2, BCL2L1, IL1RN, H3-3A, NUAK1, H1-10, HOXC13, CLN5, CASTOR1, OSGIN1, PFKFB2, DSC1, SPINT2, EFNA1, RIPOR1, CRIP1, NCR3LG1, ARL14EP, ACTN4, PCYT1A, GNL1, FGF11, AK2, SLC1A4, SMIM29, DRG1, CDIP1, GJA1, PNPLA3, NR1D1, TMEM138, PRMT2IP, RPAIN, MOB3A, SLC25A22, COA7, FNBP4, VMAC, ARID1A, MPHOSPH6, CHADL, NPY4R, DST, UQCRC1, TEAD3, SLC38A2, SEMA7A, ZNF503, CYLD, ADGRF4, VAMP3, RTP4, PCDH7, CSRP1, NEDD4L, CD59, FGD6, KRT78, SDR42E1, COMTD1, MIDN, NOL12, HILPDA, IFNGR1, SH2D5, CISH, ANKHD1, ETS1, ATP5MF, IVL, IDS, HOXA1, BAD, KLF5, HSPB8, ISL1, WDR26, SOWAHC, TOP3B, SNIP1, SCAMP2, IFFO2, IL1B, SLC6A14, TRIM33, PHB1, PSMD8, OXSR1, LTB4R, PAQR7, DLK2, ADTRP, MOB1A, PSMD10, CTSV, TYRP1, ZNF250, HCAR3, KLF3, AMOTL2, CSNK1A1, HSPD1, REEP4, SLC7A1, PTPRK, NAP1L1, ATL2, CDCA4, PARP10, XPC, SC5D, TFE3, JPH2, POLR2L, RAP2B, ADM, SESN2, DUSP14, CD151, NLRX1, AMT, CRYAB, DNAJB12, KCNK6, RRAD, MAP7D1, MPZ, NOP10, THBS1, RBM39, ATP6V1E1, PRSS12, ETHE1, ZC3H15, SLC35H1, SLC44A2, CHST3, FHL2, TMOD3, CAV2, B4GALNT3, BAIAP2, FZD6, ARPC5, THUMPD3, MISP, ADO, CST6, MMP14, ZNF398, DDX60, ZBTB4, PRR7, RANBP6, TMX1, CARHSP1, KIF13A, SULT1E1, ZBTB25, ACP7, PROM2, PLEKHA1, MKNK2, CAP1, ANKRD39, C5orf15, PSMD7, ORAI3, RMC1, CARS1, CALCOCO1, TP53I3, NPEPPS, CAMK1G, HMGA1, DR1, LCE1C, CIPC, CREG1, RASD2, ACVR1B, XYLT2, COMT, ANXA8L1, FKBP3, RIPK4, MED13, FAHD1, RBM14-RBM4, ZNF770, RAF1, FUT1, ADSS1, PHLDA3, LYSET, HACD2, AHCY, AP5B1, ZNF2, N4BP2L2, HNRNPL, MAP3K12, NRM, CDK10, DEFB1, LCE1F, THOC3, BCL9L, ACAD8, COL17A1, SAMD9, EVPLL, SLC35F6, CTSB, NACA, MEAK7, CLK3, PMEPA1, SPATA31G1, CSTB, FDXR, S100A2, AEN, PDP1, USP39, TBCD, LCE6A, ZNF337, LAMP1, DHRS1, SPRR2G, ZNF446, PLA2G4E, C11orf68, MBLAC2, AQP10, SUN2, PPP1R13L, TXNDC17, FOS, LGALS7, ITM2B, BMP2, IRF1, CAB39, PSMD3, TRIM7, DESI1, ZKSCAN1, NCDN, WDR77, SLC38A1, SPRY1, PSG9, PIDD1, RHBDL1, RRP1, GSE1, TAX1BP3, ATXN7L3B, GSN, DNAJC5, CITED2, PPP1R3C, USP19, KMT5C, CLPTM1L, KPNA7, MIDEAS, ACOT2, RPS4X, ACADVL, EGR2, EDN2, KRT6A, SRP19, C17orf75, PSMC3IP, IL6R, ALDH3B2, MRPL38, PTK2, LDAF1, NOP58, VPS36, PTS, WRAP53, GGT6, RAB33B, SLC2A4RG, SMIM12, MFAP4, RANGAP1, NOTCH4, IRX2, SMARCD1, MIB2, NUP58, KRCC1, ATXN7L3, LGI4, WNT7A, ST6GALNAC2, UBE2H, CNBP, POLM, MDFI, NOP53, FOXJ2, ZYX, PTHLH, SAV1, SOCS2, BLOC1S3, FAM25C, TMBIM1, DSC3, ZP3, RNF168, PI4K2A, ADRM1, CLN3, UAP1, NPM1, DSG3, XPO1, HDLBP, TMEM165, NDE1, HEXIM2, TONSL, RTN4, ATP2B4, RND3, PICALM, GSTO1, RFXANK, LAMA5, UQCC2, FAU, RAB32, CREBRF, KLF7, PPP1R3B, OTUB1, RAB11A, PCDH1, NMRK1, CNNM2, SNRPE, FZD1, MARK3, UBALD1, ZNF428, NAPRT, NINJ2, STAM, USP4, RDH12, FSCN1, SLC7A8, CUL9, FAM110C, MMS19, SF3B2, MAPKBP1, NAV2, EPHB4, ETS2, MAT2B, UBA7, DGKA, DUOX1, NFRKB, KLF13, CEP170B, MMADHC, CDC42BPG, PIM3, YARS1, IL18, RBM3, SLC38A5, TMEM168, HPS4, TSPYL2, INKA1, SDR16C5, NOTCH1, STK16, VDR, PFKFB4, HINT1, SPRY2, CLIP1, EXOSC7, ANKRA2, ZNF552, IRF2BPL, HMGN4, RGL2, RPL21, CLUH, PERP, PPP1R3E, GPR15LG, TUFT1, ADNP, SREBF2, INKA2, HIP1R, NFE2L3, NBPF1, HPS6, EIF4G1, SAFB2, ZNF414, DYNLRB1, FZD8, DNAJA1, MRM2, AFF1, PELI1, BORCS7, ATP5IF1, LMNA, KDM6B, TMEM91, TES, NBPF8, RGS2, SEC61G, GNAI1, PHLDB2, MPZL2, NT5E, PSG3, HSD17B1, N4BP1, ARL4A, BAP1, SNX18, SGSM3, ITPR3, ANP32A, PCNA, RGS12, GEM, GPR150, MAP3K14, STARD5, ZDHHC3, DNTTIP2, KIF1B, PRICKLE3, PARP12, TRPV3, EFNA4, TMBIM6, JMJD1C, TRNAU1AP, COXFA4, HMGCS1, CHCHD1, DUSP16, LSM10, PRKAB2, P4HB, SLC7A6, ODC1, DSTN, IFNGR2, PIEZO1, DSC2, SLC25A28, SLC16A5, GRK2, LDB1, RPS14, EVPL, DLGAP4, ANKRD22, SP6, ANAPC13, SERPINB2, SFR1, MRM1, KPRP, APP, B3GNT5, MOV10, LRTOMT, YBX3, SP3, TRIM56, RAB26, NAXD, PTGER4, LFNG, GRINA, BTRC, MATCAP1, AMZ2, PIK3IP1, HSPA1A, REPIN1, GDF15, TRIOBP, CITED4, HOPX, AMOTL1, PRMT2, STOM, HNRNPAB, TRAM2, HBS1L, DCST1, CSNK1D, PSMB10, CAPRIN1, TBC1D9, JPT1, SREBF1, PRKAR1A, NFAT5, SNX12, DVL2, HOXA5, H1-2, H4C13, KDM4A, AEBP2, CXCR5, LAMB3, CNPY2, RNF44, HPS5, ZDHHC5, PLA2G4D, MYL12B, ACKR3, HOOK2, METTL2B, TOR1A, LYPD5, S100A14, WWOX, DUS3L, CPT2, TCAIM, GSTP1, B3GALT6, ZNF217, CHRNE, TRMO, GMNN, PINK1, TPD52L2, STN1, FN1, SPACA6, ZCCHC3, STX5, ZNF543, DUSP1, SSR3, PPP4R1, ZNF589, MPV17L2, EGR1, GRAMD2B, CDK1, COA6

Column: embr0016-0863-sd18.xlsx-ST17B-Unnamed_9
Caption: epithelial-related developmental processes. Complete data summarized in Supplementary Tables S11, S14, S15, S16 and **S17**
Genes (1380): MARCHF10, GAA, CLSTN1, THBS1, ETV4, NDFIP2, DSC3, RNLS, KCNMA1, AFAP1L2, NRP1, BMP7, LRIG3, NUP35, MYO9A, SLC25A22, RAPH1, PMVK, TBC1D1, CENPS-CORT, ZNF469, ACBD6, SLC6A6, MKLN1, SLC7A6, ISM1, SKA2, MESP2, MDM2, TEX2, WASF1, POU2F2, TDRD3, IFNAR1, LFNG, ANKRD33B, RNASE7, EFHC2, SDK2, IL2RB, TRIOBP, MACROD2, SCD5, MDFI, MLLT10, SYT16, LDLRAD3, MTMR10, MAP2, FBXL19, SUGCT, EDN1, SLC39A14, PPP4R1, RAPGEFL1, NEDD9, FAM178B, C2CD4D, RYR1, TRIM29, INAVA, MRPL49, MOV10L1, SLC22A11, MPZL1, CPED1, GAB1, DENND4C, TM7SF2, AASDHPPT, NRBP2, NT5E, SRGAP3, MCTP2, GATA3, MAP3K20, FBXO42, GBE1, SPOCK1, RYK, ARHGEF18, CHRM5, REV1, ZCCHC3, NCAPD2, MARK1, ARPC2, SRF, ITGA6, PKHD1, AFF1, BCAS1, ECE1, WDR26, TLE3, TRAF4, NF2, AQP3, PSMD7, CPE, LSM3, SMYD3, WDR37, TRIML2, ARL4C, MARCHF7, RHBDL1, AQP6, DOT1L, LIF, CAPZA1, MAN1C1, TMEM95, CHD9, CD44, ABCA5, LTBP1, TRABD2B, SESN3, FCAMR, EIF3CL, C1QTNF12, AEBP2, TPO, PLEKHG3, COL5A3, CHP2, CCDC88B, MN1, MFGE8, PLB1, COL4A6, CHRNB1, FSD2, WDR43, SHLD2, TNFSF18, NPIPB3, EOGT, SYNE2, CDC42BPB, DHRS13, FMNL2, PGPEP1, DDX1, HHAT, NCKAP5, MAOA, PLEKHA7, EPN3, LURAP1, GLB1, EDAR, SDR9C7, KMT5C, MUC6, CCDC146, C12orf42, PTEN, GPR149, TENM4, FAM185A, SMAD7, MR1, ZNF827, MAP7, DTHD1, CUL9, PCCA, VWA8, DYNLT4, GPR132, MCM5, TLE4, FIGN, PRR5L, CSPG4, IQCJ-SCHIP1, SLC13A4, P4HB, CLDN24, SP1, CLXN, MYCBPAP, AQP9, CRAT, ALPK2, HLF, PSPH, MIPOL1, S100A2, LHFPL6, NFE2L2, PREP, STARD5, PHEX, NAGK, PRORP, ADAMTSL3, CTPS1, PRKAG2, S100A14, FGFR2, CAPNS2, ANO1, PLPP1, STOM, ETS2, SPP2, MANBAL, PSMC3IP, RGPD6, PACSIN2, CWC22, DHRS3, TMEM80, UST, CRADD, PRICKLE1, JAG1, DNM3, NFIA, DOCK10, SPPL2A, CUL1, POLR3G, RGS3, DAPL1, ATP1A1, GSR, AMOTL1, ACTR3, BBOX1, THOC3, SLC60A2, PA2G4, KCNC4, CCDC80, GNAQ, PSTPIP2, ASAP1, MEGF6, ABCB9, IFT81, FAM107B, ZSCAN5A, RNPEP, ADCY2, DDX31, CDC7, PAPOLG, ATP5IF1, CUEDC1, GPNMB, DENND2C, FOXP1, AKR1B15, PLEKHG7, CBLN4, ST3GAL1, SS18L1, DCAF17, BICRA, NAB2, EHD3, BAZ1A, USP31, EHMT1, IFT54, UBE2Q2, METTL25, RPL37A, VPS72, MCC, PPP1R3C, KLF10, TMEM17, CASQ2, ZNF518B, PIGR, SLCO3A1, PTPRU, RRAGC, CFAP251, MAP2K6, HOMER3, TMEM266, RAD23B, NOBOX, CPNE7, PCARE, HSPA4, CMC1, MSGN1, RSPH14, PRMT3, HDAC9, RAD51AP2, DTX2, COL18A1, BMP2, NOTCH2, TMEM117, PTK2, TCF20, VPS54, PARN, FTH1, ZNRF4, MYO1B, UGT1A9, SH2D5, PTPRK, ZNRF3, MLF2, PXT1, PDE4D, OPN5, CD2, CRACDL, ACTBL2, NTF4, BDKRB1, GABRG3, GAST, RHOT2, CDH22, C1D, PDCD1LG2, WNT3A, VPS13B, FERMT1, CAMK1D, GJA1, FAM20A, ITPR2, SHB, NAPG, NCF4, ZDHHC5, EEPD1, PRKN, PLCG1, MAF, WHRN, AP3S2, DROSHA, RABGEF1, KAZN, LCE1C, CMSS1, SLC18A1, MARCHF1, C16orf96, ALDH3A1, KCNA7, CBFA2T2, PLPP4, TAB2, SIKE1, VWA2, NHS, TBC1D32, TRPM1, SNAI2, QTMAN, CDC42, ZNF398, LCE6A, MECOM, STN1, FAM193B, SLC38A1, SDK1, GNAL, IFI16, DUS3L, HEPHL1, S100A16, SCARA3, ZNF608, RNF152, IMMP2L, ERC1, PTPN1, CYSTM1, ST7L, TRPC6, LUM, EXTL3, LUZP1, KANK1, ATG16L2, MCHR2, KRT5, PSAT1, ESRRB, CHST6, SMG9, FAM120B, AKT2, SLC2A13, DCAKD, NCOA3, PLEKHA5, B4GALT1, FBXL20, EMP2, LAPTM4B, CHST3, LIPG, MSX2, VPS36, CCDC9B, KRT33B, PHTF2, UCK2, KRT83, MACROH2A1, ME3, SLC29A1, ATL1, TMEM168, CHN2, NEDD4L, CHGA, MAT2B, GSG1, PANK1, ITPRIPL2, LRP1, OXR1, ENAH, TAX1BP3, CASZ1, DGKZ, FAHD1, RIPK4, TGFBI, ETNK2, NCK2, SLC27A1, YPEL4, CCBE1, ACOT7, PAMR1, GSN, KIT, TRIM44, PLK3, MOXD1, CAPZB, WLS, REN, DLX4, ZNF488, TCF4, SUSD6, COX7A2L, OSBPL6, PHGDH, EPHA4, TXNDC8, TNC, SHQ1, FSHB, FARP2, PDSS2, PGM2, METAP1, COA8, CNOT6L, PRAM1, NADSYN1, ANKRD46, CHLSN, RBPMS, CCM2, ASTN2, GPCPD1, TRMT112, TFAP2C, TJAP1, SIK1, KBTBD6, POMGNT1, PTP4A1, SCHIP1, PLPP7, ARMC5, CORT, THSD4, PLXDC2, RETREG3, ANKRD31, TBX3, UGT1A7, PLEC, DLEU7, EIF4E, CLINT1, RASGEF1B, DNAH5, SUSD4, FABP5, ADGRF4, HRH1, SLC7A11, GALNT18, ETV6, NDE1, DLGAP1, CRISPLD2, FAU, SCMH1, SERPINF1, SFXN5, ZFAND5, RNF38, PLD1, BET1, FGF9, GADL1, PRDM2, CDH2, GNA15, FAM20B, KDM4A, BTBD3, KRT31, TYSND1, BDNF, SNX7, DLC1, FAH, TBX2, CDH8, ZNF648, CCDC185, SEC14L2, CTNS, RAB40C, SIPA1L2, LAMB3, RTTN, NEK1, PRAG1, CHRNA2, RIC3, RIN2, SLC25A21, TRIM32, TMEM267, A4GALT, TPCN2, SLC22A23, PLXNA2, NXNL1, SPATS2, EZH2, TBL1XR1, RAB38, POLR1D, FAT1, UBA7, CES2, CD109, DYRK2, PLOD1, ERBB4, SULF2, THBS2, RGS12, PRODH, MBLAC2, SEC31A, PADI4, HEMK2, CYP24A1, CACNA1E, NR1D2, NEUROG1, ANKRD22, BAK1, CLDN23, SPATS2L, SOX6, ATP6V0A4, TMEM242, SGPP1, RYR3, RUNX2, CMTM4, CSK, NFAM1, ENOPH1, CFLAR, AXL, RHOB, ENTPD7, UGT1A8, MBL2, EXT1, SPMAP2L, BMPER, FAT3, CCDC88C, TGIF1, TMEM174, MYLK, MID1, PIDD1, SLC38A4, PLEKHG5, AJAP1, HMGA2, NBPF1, RBBP8, PIP5K1A, GRAMD2B, TCEA3, DNMT3B, CCL11, CRTC1, DNAH9, PLK2, ARHGEF4, RRM2B, LDAF1, NECTIN1, SYT15, PDLIM1, CTBP1, WDR91, UGT1A10, DEAF1, BANK1, BTBD19, LPP, SCN2B, ANTXR1, TMEM250, ACYP2, ELK4, KICS2, CAMSAP1, KCNU1, SAMD8, NAP1L2, CRKL, RAPGEF1, MOCS1, FHAD1, FLOT2, RALGAPA2, RTP1, RCBTB1, ARPIN-AP3S2, SLC16A1, IKZF2, ATE1, MAML3, DDAH1, STAT6, MLLT3, TP73, DUSP29, ZNF750, MYSM1, CNGB1, PTPRZ1, OLFML2A, TMEM138, NMT2, ADIPOR1, TRIM14, METTL16, NKPD1, FGF11, CYYR1, HRCT1, AKAP6, TENM2, KLHDC4, TCF7L2, TRAK1, NMNAT3, BLNK, ADCY9, NPAS2, MSRB3, HIPK2, BANP, AHSG, FHIT, BMAL1, PCBP3, ACY3, FBLIM1, CYLD, UBR1, MYT1L, RAB3GAP2, SOCS3, TLL2, ACTB, GRAMD4, JAG2, PDE6A, MAFB, TRPV4, LGR6, HEG1, ANXA1, KCNJ15, EDIL3, SCFD2, FAM89A, PANX1, LMAN1L, PDPN, SLC34A1, PKNOX1, HABP2, IL6R, CCNG2, SMARCA2, CCL28, SRC, NGF, BRMS1, PKN2, HAP1, ADNP2, ACTL7B, NCS1, SESN1, MCF2L2, WDR90, SERTAD2, COX6B2, RABGAP1L, GRN, FSCN1, SYNPO, CMTM3, FBXO28, ITGB1, SEMA4F, IL40, SPPL3, ARAP3, OSBPL2, FZD8, C4orf51, PTHLH, RPL3L, RGPD5, P2RX7, TOLLIP, DOCK1, GPC1, YTHDF3, SGMS1, SLC38A11, C19orf47, DYNLRB2, ARHGAP27, DHX8, MOSMO, VANGL1, LARGE2, BLCAP, FBXO15, UBE2G1, PCDH7, UQCRC1, CST9L, ZSCAN25, RNF17, ACER2, HACE1, FHOD3, ASCL2, SPATA18, MARVELD1, ATG10, FNDC3B, NUDT14, C8orf74, WDTC1, GTF2IRD1, ARNT2, VDR, ANKS1A, ZSWIM6, FKRP, UBE2E3, SLC2A9, THEM5, ORAI3, MSI2, ARHGEF28, LRRC75B, AK4, HNRNPM, C2CD2, CDK1, RREB1, MARK3, CCDC190, ZBTB7C, MTHFD1L, STC2, SMARCAD1, PRDM8, MATN2, TIMP3, SOX9, PDGFA, CEP68, ACSF3, ENC1, TNFSF15, STK17A, SEMA6D, MAGI1, AHR, KCTD11, KIAA1217, SH3TC1, GAS6, SLC39A10, SNX31, VIPR1, CCK, TXNDC17, KDM3A, MTRFR, RAB40A, CRPPA, MASP2, ITGA1, TAMM41, IL20RA, ATF3, PLA2G4A, SLC20A1, GIT1, ZNHIT2, MICAL3, TJP1, KRT6A, SAMD12, WNT4, FAM110A, RPS27L, MMP14, KLF12, PTPRM, DOCK5, PEF1, CD58, EN1, EPB42, ARID3B, FBXO27, MEP1A, FOXA2, ZMIZ1, ESR1, USP3, MPZL2, TIPE3, GARIN5B, SLC25A28, ACTR1A, KMO, AGBL4, SLX4IP, XYLT2, PSG5, BDKRB2, RCC2, C1QTNF7, MXRA5, TBCD, GSDME, HS6ST1, SPAG17, LRRFIP1, HCAR3, MAST4, ABCB11, TPRG1, SNCG, KLF5, FER1L6, MFN2, RUVBL1, GMPR, GPR15LG, CDH13, DSG3, CERS6, IKBKE, OTULIN, PLEKHH3, ANKRD7, ATG7, KRTAP19-1, SLC1A4, POLI, POU2AF1, GRINA, FNDC3A, FAM221B, ARID5A, CLASP2, CDKN1A, KCNH2, SUSD1, TGFBR2, MBNL1, TMEM184A, SLC39A11, NTRK2, CLDN10, SLIT3, EDARADD, OTUB1, FGD6, ITCH, PARD6G, AAK1, TPST1, PML, ELL2, DNAI7, RPRM, RAB36, FBLN2, DCUN1D1, UBAC1, CD93, RUMY4, PARVA, RASSF5, CPEB2, PROM2, CEP250, SNX13, SLC9A9, ZFTRAF1, LRATD1, APOB, EIPR1, SCNN1A, CD40, ARHGAP26, TMEM154, SLC25A45, MYO1E, IRAK1BP1, CTDSPL, GATD3, HDAC11, FBXO32, WWTR1, IGF1R, SLC25A17, SLAMF7, HS1BP3, FAAP20, RBFOX3, PIK3IP1, MED12L, PHLPP1, NID1, YBX3, TFAP2A, ITGAM, SPRED2, IL16, RDX, CA10, SYN3, PRKCE, PLEKHM2, TKT, NCEH1, KRTAP29-1, ACACA, COL27A1, FRMD6, SSBP3, THSD7B, HOATZ, ASB2, MAP4K4, RCAN1, MYT1, ZNF436, UMODL1, ARHGAP10, TBC1D19, CXCL13, PLA2G6, NGFR, ADAMTS17, ZNRF1, PARD3, HECW1, PGF, ZNF132, METTL8, SYK, AMIGO2, PLXNA4, MAP3K7CL, KLRF2, HRNR, DELE1, DNAH3, TET2, TNS3, RHOT1, STOX2, MAST2, NOL6, ATRN, ITPKC, TACC2, MARCHF4, MYO5A, C2orf42, CD200, SNN, MAP3K1, ACKR3, SYNJ2, TBC1D8, ESRRA, ARHGAP25, CORO2B, CDYL, TGFBR1, RASAL2, ECHDC3, MGAT4C, IRF2, EPS8L2, FAR2, PLAC1, PCSK6, SVIL, ADRB1, HCAR2, SPSB1, ATP6V1H, MTA2, HROB, C9orf72, RBMS3, ITPK1, FRAS1, TIPARP, BTG3, PTTG1, MEIOB, DDX10, HTRA3, SPAG9, KREMEN1, MLN, DAPK2, TYRP1, CFAP300, MRC2, RHOH, NF1, ZNRF2, BCHE, CMIP, CAMK2B, NTN4, LMO1, RETREG1, HIVEP3, NFKB1, GPR87, IL20, ARHGEF16, MRPS6, CYP3A7-CYP3A51P, OSBPL9, SIL1, GARNL3, PARP12, TINAGL1, RIOK1, ELAPOR1, MED27, CENPP, SMOC1, PCMTD1, HSPA1B, LAMA3, POC1A, PITPNM2, DDR1, FGGY, DMBX1, NXN, PHF21A, HAAO, ZC3H12C, TRIM43, ERC2, KIF5B, TRERF1, MOB1A, SEMA5A, RTN4RL1, PARP10, PDE2A, TBCA, FUNDC1, RBM47, GRIK4, PWWP3B, UMPS, TPST2, DAB2IP, DAD1, HAO2, AKR1B10, NEUROD1, PALLD, CBFA2T3, C17orf100, GRAP2, ANXA13, PRICKLE2, SHROOM3, AJUBA, ARAP1, LTBR, CDH4, HSPA4L, RXRA, KLHL6, MMP28, CRYBG2, KRT72, ARHGDIB, FAF1, LBH, PPFIBP2, JARID2, DNASE1L3, RCBTB2, SERGEF, MCU, URB1, HS3ST1, CYB5R1, IL38, ADRA2A, MAGEF1, PTPN3, NELL1, ARL4A, COBLL1, CXCL14, GHR, RIN1, RPS6KA5, AQP10, CLP1, SEC16B, TNPO3, PIK3R1, OCIAD2, SLC14A2, KITLG, AKNAD1, RBMS1, STARD13, SYNRG, STON2, IBTK, ABLIM1, DYM, KLF6, SLC10A2, XPR1, EFNA5, HDGFL1, NINL, ABCC5, CDC42EP1, TAF1B, EXOC6B, BTG4, TANC1, CEBPA, CLDN19, XPNPEP1, STOML1, BCL11A, PARD3B, PADI3, KCNS2, PARM1, SOWAHC, NCOR2, FABP7, PDPR, ACSL3, SLC12A4, RNF216, SYTL3, DOCK9, INKA1, SULT1A1, GDF15, MEDAG, NARF, FHIP1A, MYC, UBE2U, SSX2IP, NSF, RCSD1, KRI1, PHYHIP, GGT1, WWC3, WNT2, PRDX5, GULP1, ZBTB38, PPP2R2B, NFIB, NEO1, PCED1B, TAB3, MYO16, CFAP144, FHL2, RRN3, PLEKHF2, BCL7A, MED31, ABCA4, NCAM1, PYCR2, DCP1B, PIGG, ATP6V0A1, SDR42E1, BBX, EFCAB6, MOV10, MYO18B, SERINC2, SOD3, MRPL1, DNAJC18, FANCC, GADD45A, DUSP11, NOCT, CTNNA3, ANAPC1, CPA5, NTF3, GNA13, SYNE1, PTPRE, MAEA, FILIP1L, RCL1, LPCAT2, CD82, PPP1R13L, PINX1, SLC60A1, NFE2L3, GRK7, CAND1, HSPA9, BOD1, SFRP1, SLC25A31, SLC4A1AP, DCAF12, NUAK1, NAV1, NDUFAF5, CDC42SE1, MYH3, HS3ST3A1, ASPH, TSKU, PRKCQ, VPS51, CHCHD6, BPGM, KRT33A, FRMD8, GALNTL6, ST6GAL1, SERPINH1, AK3, TP53AIP1, TULP4, CDC42EP3, VWC2, PBX1, HEATR6, EDN2, LAMB1, SACK1B, CYP3A7, CLCA2, DOP1B, DDIT3, SEMA5B, HECW2, ACVR1B, BBC3, KLHL13, TOX, NMNAT2, IGFBP5, RILPL1, ARL8B, DLX2, CYB5R5, SEL1L, TNS1, BCL10, CFDP1, SCN4B, PALMD, TGFA, HILPDA, CORO2A, GJB5, FCHSD2, ART3, TXNRD1, WDR1, MAP3K4, STX6, CTIF, ZFPM2, NUPR1, CPEB3, ARL6IP6, ALDH7A1, AUTS2, CEBPG, CERS3, ADIRF, NSG1, UGT1A6, RPTN, SETBP1, UBTD1, PTPN13, MIDEAS, TMEM68, NCALD, UBE2J2, XYLT1, RAPGEF3, ZNF703
